Paper: PMC12397487 (part 1 of 2)
Source: Rummagene, which extracts columns of genes from supplementary tables. Genes are given as human symbols even where the study used another organism, and not in the table's order.

Column: 41408_2025_Article_1351.nxml-Table_1-Unnamed_6; 41408_2025_1351_MOESM2_ESM.xlsx-Table_1-Unnamed_7
Genes (13): PRF1, DLEU7, EOMES, CD70, JARID2, DTNB, HHEX, NT5C1A, MAP1LC3B2, CARMIL1, ULK4, LPP, TNFRSF13B

Column: 41408_2025_Article_1351.nxml-Table_2-Unnamed_7
Genes (20): PRF1, EXO1, NFIC, CD86, SP140, CBX7, LPP, MYNN, PSENEN, CDCA7, RASA2, INTS3, RFWD3, DNAJB4, ETS1, OCA2, IFIH1, ELL2, TET2, PAX5

Column: 41408_2025_Article_1351.nxml-Table_3-Gene_s; 41408_2025_1351_MOESM2_ESM.xlsx-Table_3-Unnamed_2
Genes (14): CD19, TP53, CD70, TYMP, CD40, ERBB3, MAPK3, BCL2, CHEK2, HSPA8, TERT, PSENEN, CD86, KCNQ1

Column: 41408_2025_1351_MOESM2_ESM.xlsx-STable_17-Supplementary_Table_17_Statistically_significant_gene_associations_after_multiple_testing_correction_from_MAGMA
Genes (229): CYP21A2, MPDU1, MLKL, LTA, SLC44A4, PFDN6, APOM, TERT, CLN3, HLA-DRB1, ATXN2L, C4B, FKBPL, TNFSF9, PRR14, MYNN, LAT, HLA-DPB1, FIMP1, GPANK1, SAT2, CDCA7L, H1-1, ETS1, PBX2, DXO, POGLUT3, TEX9, ZBTB12, BTNL2, PSMB8, ABCF2, FAS, WHR1, TRAK1, ELL2, VARS1, AGER, SLC27A3, HFE, H1-2, TBX6, CD19, CCND3, MUCL3, BCL2L11, FARP2, IL27, MNS1, PRKD2, NFKBIL1, TRIM38, TSBP1, FLACC1, KLF2, GDPD3, BMF, AGPAT1, PSORS1C1, SPNS1, SP100, DNAH11, SP110, HLA-DOB, DLEU7, NELFE, ILRUN, P4HA2, ABHD16A, LRRC31, MBD3, PSMB9, VARS2, POU5F1, CIMAP1B, CFB, CCHCR1, TLCD3B, HLA-F, BAG6, C6orf15, EHMT2, SH2B1, C11orf21, EXOC2, DDX39B, MSH5, APOBR, ASPHD1, HLA-A, IRF8, ABT1, CFAP119, RFX7, MCCD1, TAOK2, HLA-C, TAP1, HLA-DQA2, C2, IPCEF1, PRRC2A, TCF19, MICA, PPP4C, C4A, HLCS, NUPR1, COL11A2, BTN2A1, ULK4, C6orf47, TAP2, KCTD13, FXR2, SOX15, ZNF629, ATP2A1, HLA-E, DDX6, SP140, B3GALT4, ZNF322, SAE1, SP140L, HLA-DRA, TSPAN32, RING1, HLA-DQA1, HLA-DQB2, HSPA1A, TNXB, NEU1, SAPCD1, BTN3A2, SKIC2, RND2, CASP10, TAPBP, TNFRSF13B, BANK1, GRAMD1B, WDR46, YPEL3, CD70, CFLAR, CBX7, LY6G5C, LSM2, NPIPB7, IRF4, HDLBP, PSORS1C2, BCL2, DTNB, NOTCH4, UQCR11, TMEM219, DAXX, RNF5, ATF6B, TYMP, HLA-DPA1, C11orf65, LEF1, GTF2H4, RPS6KA4, IFIH1, PRF1, CLIC1, HLA-DOA, ACOXL, SGF29, DDAH2, SEPTIN2, MICB, NPIPB6, MANBA, HLA-G, MUC22, HIRIP3, SULT1A1, LRRIQ4, SMARCD3, ATP6V1G2, HSPA1L, LY6G5B, LY6G6F-LY6G6D, ALDOA, TUFM, PPT2, RABEP2, RNF40, CSNK2B, INO80E, EGFL8, TNF, HADH, SFTA2, NT5C1A, HLA-DQB1, CDCA7, INTS3, LPP, HLA-B, CD86, VWA7, HSPA1B, CASP8, RFWD3, ADAMTS14, NFKB1, CLPTM1L, CDSN, EOMES, PRRT1, GPSM3, DOC2A, ACTRT3, GABBR1, RAB5B, SULT1A2, ACTA2, LY6G6F, RGL2, SRCAP, LRRC34, CDKN2A, ZSCAN9

Column: 41408_2025_1351_MOESM2_ESM.xlsx-STable_17-Unnamed_9
Genes (236): AGER, RND2, APOBR, SP140L, HLA-DOB, LAT, EGFL8, PFDN6, SFTA2, LTA, PPT2, DNAH11, HLCS, PRR14, FIMP1, BCL2L11, CASP8, TRAK1, B3GALT4, TSPAN32, RGL2, PBX2, BTNL2, H1-1, FLACC1, SOX15, NUPR1, DXO, HSPA1L, ACTRT3, RNF40, HLA-B, TBX6, HLA-DOA, IL27, LRRC34, ABT1, HLA-C, DDX39B, ATF6B, HFE, MSH5, TNXB, NOTCH4, POGLUT3, LSM2, PPP4C, SKIC2, SH2B1, SLC44A4, RING1, PAK6, ATP2A1, CLN3, SLC27A3, HLA-DRB1, TUFM, ZSCAN9, SGF29, FAS, SAE1, CLIC1, BANK1, PRRT1, HLA-DPA1, BTN2A1, ZBTB12, NPIPB6, GPSM3, GABBR1, CDSN, SULT1A2, MUC22, CDCA7, H4C1, IRF8, ASPHD1, TAP1, ABCF2, PRKD2, C4A, HADH, H1-2, TAP2, HLA-G, HLA-DPB1, C6orf47, RAB5B, KCTD13, LY6G5C, INTS3, APOM, ADAMTS14, TEX9, CFAP119, LRRC31, NELFE, ABHD16A, HLA-DQB1, WDR46, PRRC2A, CCND3, MICB, TYMP, ACTA2, C4B, TERT, TNFRSF13B, NEU1, SP110, MYNN, MUCL3, CBX7, ULK4, HSPA1B, IFIH1, GRAMD1B, SRCAP, FKBPL, CYP21A2, CDKN2A, LY6G5B, ZNF322, CFB, NFKBIL1, CD19, DTNB, SPNS1, MNS1, DLEU7, CSNK2B, ETS1, ATP6V1G2, PSORS1C2, MBD3, P4HA2, PSMB8, POU5F1, ZNF629, TNFSF9, INO80E, TAOK2, C11orf21, CCHCR1, COL11A2, C11orf65, WHR1, DDX6, HDLBP, PSMB9, SULT1A1, TCF19, NT5C1A, SP100, TNF, H3C1, HLA-A, LPP, RFX7, MPDU1, MCCD1, UQCR11, LEF1, SP140, PSORS1C1, RFWD3, ATXN2L, TSBP1, SAPCD1, GDPD3, HLA-DQA2, H4C2, CDCA7L, IPCEF1, VARS2, VARS1, MLKL, LRRIQ4, DOC2A, TRIM38, RPS6KA4, KLF2, TAPBP, DAXX, EXOC2, BAG6, SCO2, NFKB1, HIRIP3, BMF, LY6G6F, CLPTM1L, BTN3A2, DDAH2, RNF5, H3C2, HLA-E, IRF4, TMEM219, CIMAP1B, ALDOA, GTF2H4, PRF1, SAT2, H2BC3, VWA7, CD86, EHMT2, GPANK1, HSPA1A, CFLAR, CASP10, NPIPB7, YPEL3, CD70, HLA-F, ACOXL, C6orf15, FXR2, HLA-DQB2, TLCD3B, ILRUN, MANBA, SMARCD3, FARP2, H3C3, RABEP2, HLA-DQA1, BCL2, HLA-DRA, AGPAT1, EOMES, MAP1LC3B2, ELL2, C2, MICA

Column: 41408_2025_1351_MOESM2_ESM.xlsx-STable_18-Unnamed_5
Genes (61): C11orf21, MYNN, ZBTB12, IRF8, ASPHD1, HLA-DQA1, CDCA7L, LRRIQ4, LEF1, ELL2, CD86, DLEU7, HLA-DQB1, ULK4, LPP, UQCR11, SMARCD3, GRAMD1B, CDKN2A, EOMES, FAS, FARP2, MICA, C11orf65, TERT, CBX7, ADAMTS14, SP110, BANK1, KCTD13, FLACC1, BCL2L11, IPCEF1, IFIH1, SAE1, DNAH11, TYMP, EXOC2, IRF4, PRR14, SULT1A1, HLA-B, ETS1, RABEP2, TLCD3B, DTNB, BMF, TNFRSF13B, NT5C1A, CASP8, BCL2, RFX7, ACTRT3, C2, ACTA2, TSPAN32, INTS3, RFWD3, ACOXL, SP140, CD70

Column: 41408_2025_1351_MOESM2_ESM.xlsx-STable_18-Unnamed_6
Genes (63): GRAMD1B, CBX7, HLA-DQA1, IPCEF1, LPP, ACTRT3, HLA-DQB1, CDCA7L, DNAH11, ASPHD1, RFWD3, DLEU7, BCL2L11, SMARCD3, NT5C1A, CD86, SCO2, ADAMTS14, CDKN2A, LRRIQ4, IFIH1, BMF, SP140, ACOXL, SAE1, MYNN, C2, INTS3, ZBTB12, TLCD3B, MICA, SULT1A1, EOMES, TSPAN32, BCL2, ETS1, CASP8, TYMP, IRF8, SP110, RFX7, FAS, CD70, BANK1, TNFRSF13B, ULK4, ELL2, RABEP2, C11orf21, HLA-B, DTNB, C11orf65, FARP2, ACTA2, UQCR11, IRF4, MAP1LC3B2, LEF1, PRR14, EXOC2, FLACC1, TERT, KCTD13

Column: 41408_2025_1351_MOESM2_ESM.xlsx-STable_19-Unnamed_4
Genes (1460): TBX6, BANK1, FAM124A, HMBS, CYP2U1, RABL2B, ASCL2, C22orf31, CTNNB1, VWA7, GPX4, IGFL1, STRN4, INS-IGF2, RRM2B, PARP15, PPP4C, NPIPB15, PIM3, GAREM2, EIF5A, WDR18, FBXW8, PIGL, OR2B2, GUCY2D, NEDD4, KHSRP, OR6C65, NDUFS7, HADHB, ORAI3, ACR, H2AC11, GRAMD1B, CD3D, H2AC12, FAM162A, LSP1, PYM1, COG5, H2AC14, ZNF624, SAE1, TDP2, H1-2, BOLA2, ZNF57, SAPCD1, CLDN11, MFRP, OR10S1, BLOC1S1, SLC7A14, MAPK3, ITGA7, ALG12, TCL1B, LRRC34, NEK10, INTS12, CD86, BACC1, TCF3, ZC3H8, RAB5B, SRSF10, WRAP53, MYC, ENTHD1, TSPAN32, NOP53, SLC2A4, NUB1, CRELD2, PRSS53, PIERCE2, MYL11, SRP14, PIK3CG, PPP1R14D, H2BC17, HINFP, KNSTRN, DCTPP1, IL22RA1, OR10G6, MYL6B, ETS1, TAPBP, HUS1B, LHX5, KNL1, ZNF184, XPO6, SF3A2, ING5, PLBD2, MIEF1, SLC8A2, MED13L, ALDH8A1, CALM3, HLA-DQA1, MFSD12, SKIL, GALE, BOK, CARS1, DLEU7, KCTD18, KLF16, FOXF1, ANKRD22, SERPINB12, FOXR1, HMG20B, DGKA, OR10D3, PAK6, ZC3H10, ASPHD1, ATCAY, DIRAS1, DNAJB4, HLA-DQB1, CATSPERT, H4C1, IL37, PRR14, OAS3, MBD3L3, RPL39L, SPATA3, CD63, OR10P1, GNA11, PNMA8A, ALKBH7, CEP72, MYNN, CD3G, DRC12, RNF7, PTGIR, KISS1R, TMEM219, SLC20A1, TUBGCP6, CBX7, PPA2, IFT46, IFI44, CCDC8, SPNS1, LAT, STK25, CHEK2, NT5M, SLC25A36, CCDC32, H4C4, MBD3L4, KCNJ5, H2BC9, DACT3, SLC6A19, TLE6, GRP, DDAH2, AURKB, HLA-DRA, PMEL, RANGRF, BAG6, CS, SS18L2, HLA-DRB1, OR2B6, IFNA5, DNAJC14, LUZP1, PHLDA2, FZD6, SP140, SMAP2, COL9A2, SLC25A41, CAP1, CORO1A, R3HDM4, LYZL4, LRRIQ4, IGF2, BCAR1, BCL6, RNLS, SMARCD3, FOXQ1, SULT1A3, PYCARD, REXO1, BUB1B, POLR2E, BTN3A1, TH, BCKDK, IRF4, OTOF, STAMBPL1, TSBP1, DTNB, KRTAP5-1, FKRP, SLC16A11, TTC28, ZFR2, LYPLA2, TRIM38, RGPD6, THAP4, TMEM160, TSSC4, SGPL1, NPIPB7, ELOA, CLMN, BDKRB1, GRM4, PEMT, SP140L, LIPF, ZC3H4, TMEM230, EIF4A1, TET2, RANBP3, PRSS16, PPP3CA, MAPK11, SP4, HDAC10, UBR5, PSMB8, FOXC2, OR8G5, RPL41, CFDP1, TRPV2, DVL2, CYP21A2, BCL2, RFX7, IRX4, KLHDC7B, ARMH2, SHBG, PRKAR2B, ODF1, NFIC, GABARAP, ZNF771, ADM2, VIPR1, MASP1, TFDP2, ZNF668, H4C8, SMIM29, HES7, SLC23A2, OR6X1, TJP3, ADGRE1, SENP3, MRPL54, ALOX12, IL36RN, PAQR5, SRCAP, CNN2, C5AR1, C4B, ANKRD63, PHC3, H2BC1, STX4, RNF222, IFITM10, IFIT1, KIF23, TLE3, TRIT1, ORC2, PCNA, KCTD13, STX1B, ARHGAP45, HSD17B6, GOLGB1, LRRC31, TMPRSS4, TNFRSF13B, CXXC4, GAMT, ACADVL, CCK, TYMP, AIFM2, EMC8, ABHD16A, HNRNPR, MLC1, DNAH2, DDX54, LIPM, CCDC117, TLE5, TMEM102, CIB4, FUT6, CIMIP2C, HLA-DQB2, FUBP1, NODAL, CDKN2B, ORMDL2, CLN3, HADHA, CPT1B, NPHP1, BCL6B, LY6G6D, SCGN, ALS2, SKIC3, OR10X1, GLG1, ZNF48, OR6Y1, KPTN, FASTK, PRTG, KIF20B, PSD4, NAMPT, TYSND1, H2AX, CBX6, CHD3, SGF29, SERPINE3, SGTA, JARID2, C2orf72, INTS6, EOMES, PTGES3, MC4R, H3C2, LACTBL1, BTNL2, BAK1, CAST, RPUSD2, IFIH1, SPATA9, FZR1, SERPINB4, H4C5, NEU1, MRPL23, HFE, KDELR3, H2BC5, EIF4EBP2, FUCA1, STXBP5L, BUB1, GLRX, TAP1, MYB, CD2BP2, ARSA, MEX3D, IQCB1, SCN3B, MACROH2A2, H3C3, AOC1, IFNA14, H4C2, CNKSR3, MAZ, TMEM237, NDEL1, LST1, IFNE, BSX, SLC4A2, HSD3B7, IL1B, OSTC, GLCE, VAMP2, MACF1, COL13A1, SCAMP4, PCBD1, H1-5, NEU4, BTN2A1, NCAPH2, SLC16A12, EIF2AK4, USP33, PANX2, RTP2, RPL6, H1-1, ZC3H6, ILDR1, PABPC4, CLDN7, CD1E, ATG4B, REEP6, HLA-DOB, BRD2, OAZ1, CD19, OR6C1, ZNF541, ZG16, EIF3CL, H3C11, HMGN4, PRR33, DTX1, TNNT3, SLC1A5, GSG1L, H2BC13, TRAK2, CD1C, ZNF280D, CRTAM, ELANE, BTAF1, TMEM25, TNFSF12-TNFSF13, AK5, HECTD4, MAP1LC3C, TNNI2, RPS25, B3GALT4, SAMD7, DOHH, RNF26, H2AC16, OR10G8, FH, SST, CCDC71L, RABEP2, FSIP1, H3C7, PRIM1, NACA, FIMP1, CFLAR, RTP1, ZNRF1, EFNA2, SLC16A14, CHST14, C19orf25, SLC17A4, ST6GALNAC5, H4C3, MCCD1, GPR176, RASAL1, NOX5, UQCC2, SP3, YBX2, HSPA1L, SLC44A4, SH2D3A, MIDN, ZNF688, LIPN, SLC67A1, H4C11, RPL34, SYNE3, PANK1, ATP6V1C1, GRHL3, ZCWPW2, MSH5, NABP2, EXO1, MPZL3, OR10G4, RASA2, RAX2, PRRT1, CDKN2A, PYGO1, AOX1, SPSB4, H3C8, GCG, OR6M1, FBRS, DISP2, TRIM72, CBY1, SMARCC2, CFAP119, TIAM2, SPEM1, S1PR4, KLHL9, PRKD2, H1-3, IFIT1B, HYCC2, PAGR1, ZNRF3, APOBEC3D, MED16, DPP10, OR10Z1, ACER1, AIF1, ATP8B3, MAPK12, RPS19BP1, TNFSF9, GIPC2, SLC39A5, NKAPL, CLK1, EXOC2, ZBTB4, HLA-DMB, FLI1, ATXN2L, PA2G4, ARHGAP35, H2BC14, GIPC3, TPPP, RING1, CDCA7, CAPS, ZSCAN16, DUSP8, H2AC4, NPTXR, SELENOW, SLC4A7, CYB5D1, NFKB1, BDKRB2, PER1, KMO, EMID1, ELP5, ARHGEF15, CARMIL1, FOXL1, APOM, TMT1B, MN1, GNG8, LCORL, RPL3, BZW1, IL38, EEF2, DNMT3A, FCRL2, ETNPPL, ASAP3, PLXNB2, NCAPG, PPT2, HADH, BTN3A3, TNFSF14, PITHD1, COL25A1, ATP1B3, AGAP3, RPL26, JOSD1, H2BC11, LTA, ZBED4, POGLUT3, FBXO36, STPG1, OR10K2, CLPTM1L, SLC29A3, HSPA1A, MOV10L1, COQ10A, APOBEC3A, MIGA1, TMEM259, SLC15A2, GRIN3B, KCTD11, OR6C76, JSRP1, POU5F1B, FCRL4, DNAL4, ATP5MG, IDE, KIF1A, H2AC15, SLX1A, THOP1, GNG7, QDPR, TAOK2, CSTA, RHEB, ITGAD, KIF22, FAP, VWA5A, PFAS, BAHD1, OR6T1, IL36G, SLN, KIF11, CMC1, ZNG1B, HLA-DMA, CASP8, MBD3, POLR2A, PAPSS1, LMAN1, ASXL2, IL27, KCNH2, LPP, CSNK2B, HTR2B, PHF23, ITGAX, LSM2, OR2AP1, FUT5, ZNF287, MIOX, UBE4A, DPP4, CPEB3, FAM174C, CHCHD5, STAT2, INAFM1, IVD, EHMT2, CLRN2, SAT2, SLC25A35, OPN3, VPS4B, ZNF646, TMEM107, AKIRIN1, OXCT2, OSBPL5, DUSP22, TAP2, YPEL3, DDX39B, DRC10, TIMELESS, DXO, PPIL3, RPS15, RGL2, RFX2, ZNF165, NOVA2, ANAPC1, ALDOA, UQCR11, EAF2, HSCB, PIP5K1C, MAPK8IP2, CRB3, IFIT5, IFNA8, BTN1A1, TEX46, BAALC, SULT1A1, SLC35F2, TRAPPC4, PEAK3, TLE2, AMH, LY6G5C, LY6G6F, RNF40, PDGFB, KRTAP5-2, PNRC2, KPNA1, PDCD1, NOTCH4, CFD, RAB39A, COX4I1, HRK, NPFFR1, ARHGEF38, RAI1, SDSL, MYOF, TNK1, H2AC1, DTNBP1, STK11, MALL, TRAPPC1, PHGR1, PCSK1, H3C6, PBX2, HLA-DQA2, ARCN1, IKZF4, FXR2, OR6C4, ATF4, PLD6, HBP1, SEPHS2, MYCL, ZNF202, SEC62, CD81, TEKTIP1, NPIPB11, KRTAP5-3, PLD5, TPRX2, KRABD2, IL23A, RAX, USP2, MARCHF5, SH2B1, MGAT3, C3, CDCA7L, OR10R2, IFIT2, UPK2, ADAT3, ATP2A1, FAM81B, GIMAP4, OPRM1, SP110, VPS11, MKNK2, CSNK1G2, CKAP2L, NDUFS5, NUDT3, PAX8, SUN2, APOF, RPL11, ATP6V1G2, HSPA1B, C16orf54, CYP26A1, IL1RN, RPS18, H1-6, RNASEH2B, DRC1, BRD1, ZNF554, HSPBAP1, SBK1, KCNJ4, PCSK4, NELFE, ZBTB7A, GIMAP2, AHI1, CENPO, GALNTL5, HPCAL4, CNPY2, ZMPSTE24, CSNK1E, ARGFX, SDS, THBS1, C4A, OLA1, PPT1, VPS52, TP53AIP1, GLRX5, DOT1L, SLC39A8, BCL9L, PGLYRP1, FCRL3, NCR3, SEPTIN1, CCBE1, CD5L, IL1A, IL36A, ABCB8, RABL2A, INSR, WDR59, SPRYD4, C6orf47, PIAS4, ZBTB12, CDK15, POLQ, IFNA1, POMC, SHANK3, TNFSF12, PPIE, KRTAP5-5, LEMD2, NFATC2IP, ATG9B, COPS3, NEXN, PTRHD1, CTC1, IFI44L, TMEM88, RHBDL2, FLCN, CFAP73, KMT2A, APOBEC3B, EFNB3, LIPA, BBC3, LDHD, KCNH7, DENND6B, KIRREL1, KIFC1, SCN2B, H4C9, PTGFR, TPCN1, H2AC6, RDH5, ACOXL, CDK2, PRRC2A, MAP3K20, CD68, SLC17A1, GPR150, GIMAP5, ZNF322, ASB10, ELL2, SERPINB3, SLC12A7, MPIG6B, PSPN, GRK7, HSD17B8, MCTP1, DCAF16, PRRT2, ZNF391, MBD3L2, H2BC15, OR8D4, SLC16A13, ZNF764, NCLN, IFNA13, IGFL4, WDR46, HHEX, GCA, PIGK, TTC36, H2AC7, KRTAP5-6, IGFL3, MIX23, MERTK, WDR64, GLS2, GAL3ST2, ZNF785, SPN, NKD2, ATG2B, SLC39A3, COL11A2, PXYLP1, IFNLR1, MLLT1, ASGR1, ITPR3, PRSS8, PYDC1, MAB21L4, OR6C3, OAS1, RIPOR2, CCDC9, LRATD2, CIRBP, CXCR5, GTPBP1, H4C7, MED28, PROKR2, ATP1B2, PRNP, DOC2A, DDX10, GMNN, MBD3L5, RAPGEF5, BCL2L11, RNF5, DICER1, FGF11, SPINT1, LSM7, DMRTA1, NPIPB9, BTN2A2, H2AC17, MAP1LC3B2, TNFRSF11A, CTRB2, OR6P1, TCEA3, TMCO2, TRAK1, DAPK3, DHX34, DNER, FA2H, GPR160, ASIC3, TRABD, STRADB, SLC49A4, SP100, CRX, FAM184B, IZUMO4, ACTA2, CCDC61, ADGRF3, LINGO3, RBMS2, TBC1D10B, TPRG1, ZKSCAN4, PTPN11, CASR, MOB3A, ZSCAN31, RFESD, C2, WDR86, PHKG2, SAR1A, H2AC8, TNFSF13, PRSS36, SLC6A18, MPP4, LRRC20, ATP5F1B, CCDC144A, ZNF629, CD3E, ZFYVE19, ATP5F1D, TUBB4A, IFIT3, APOBEC3H, C1QTNF5, PHLPP1, RNF41, ALOXE3, SCO2, C6orf62, MTHFSD, SOX15, SNED1, UNC5B, HIRIP3, HLA-DPA1, HIF3A, GDPD3, MATK, ABHD17A, GPANK1, NT5C1A, ZNF555, XBP1, TCL1A, FAM227A, SARNP, TTLL8, TRIP13, RTP4, CFB, KIAA0319, VAV1, PARP9, APOBR, C5AR2, CBARP, TP53, RASD1, LEF1, BTBD2, SULT2A1, FLACC1, ZBTB38, CTRB1, NPAS1, CIMAP1B, ZBTB47, CH25H, NDUFS6, CTSD, FZD7, MTAP, TOMM22, ZDHHC11B, DENND1C, NHERF4, RXRB, ACAT1, NT5DC4, ATM, TESC, HLA-DOA, CCDC9B, DLG4, CNTROB, ZBTB22, H3C4, ULK4, CAB39, SLC37A4, SGO2, LIPJ, CLPP, EFR3B, CTDNEP1, CLIC1, STEAP1B, H1-4, SMIM24, SETD1A, KCNJ1, NUPR1, PITPNB, SERPINB5, GIMAP7, MTERF4, RPS26, NLGN2, VKORC1, TERT, PLCB2, ODF4, MPDU1, KLF10, IFNA2, CDK5, RITA1, PRKCI, LIPK, ITGAM, CLMP, TAB1, CLEC10A, INO80E, LAP3, WDR5B, MPRIP, PASK, C11orf21, BMF, MRPL36, NKTR, DDX6, NCOR1, NEURL4, CCPG1, PLK5, DNAJC27, SPRING1, ZNF436, OR6C2, AGER, FCRL1, GNA15, SBNO2, VMAC, MECOM, EXPH5, BMP8A, VARS1, TNXB, CD1B, GPS2, RPS10-NUDT3, APBA3, PLEKHJ1, GPR55, RFWD3, OR4D5, TNF, CRYGN, KREMEN1, AGPAT1, C14orf132, QPRT, SERPINB13, IRF8, LMF2, PHLDB1, NPIPB6, KCNAB3, ZNF747, FCRL5, SULT1A4, ITM2C, ZCCHC2, HEYL, ACOT13, MEIS3, CDHR3, POLR1B, ABCF2, IL36B, SUOX, CHRNB1, H2AC13, MCAM, BCL7C, TMEM225, UBASH3B, RAPGEF4, MPZL2, H4C13, ACTRT3, HMGA1, ATF6B, SLC25A23, NPAT, SYPL1, ZSCAN9, ID3, OR6C68, FBXO21, ESYT1, OR10G9, ZNF77, CPLX4, SPEM2, NAA38, IL17REL, CHKB, BRD9, CTF1, OR6C75, MMP19, H4C12, PPP6R2, FBXO40, ARSK, H4C6, GPCPD1, PGBD1, OR10T2, IP6K3, BOLA2B, PRND, SLX1B, SLC35F5, CACTIN, KAT8, TRPM5, CDH23, PARP14, MLN, CD1A, CACNA1I, DNAH11, SGMS2, PFDN6, ZZZ3, TMEM256, ADAMTSL5, KDM1A, ADCY3, GK5, FOXD4L1, DDX17, SERPINB2, HMGCL, ALOX12B, SLC17A3, C15orf62, SPTA1, TLCD3B, ZNF556, RAB10, H3C12, NCOA1, HDLBP, CELF5, PAN2, FARP2, GIMAP1, ZNF689, SEZ6L2, APC2, GRAP2, SYNGAP1, AGXT, PPP5C, PPP1R7, ZFP1, RASSF2, TREH, BICRA, PRKAG2, NOS3, C11orf65, DTYMK, JAML, ACTR3, WHR1, HBS1L, TMEM176A, MLKL, DAZAP1, NMRK2, ABCG4, ANKRD52, ITGAL, SLC17A2, MYOM3, LPCAT1, CHPF2, PPA1, SLC35G6, DMC1, EIF3C, UBB, OR10G7, SLC6A3, CDS2, NLRX1, HYOU1, RPH3A, APOBEC3G, DPAGT1, SCN4B, TMEM95, H2BC3, DNAJC17, MFSD2A, FAS, ADAMTS14, CUTA, PALD1, SCAF8, MAP2K2, HTR1D, IFNA6, TMUB1, GDF11, AP3D1, CLMB, ZBTB9, RGPD8, NPIPB8, RAD51, BARX2, NFKBIL1, ABCA7, EGFL8, ABT1, TUFM, TEX9, SELENOO, CBL, H3C1, GCHFR, FKBPL, FUS, NAP1L4, BTN3A2, MICB, CNR2, CDKN1C, SYNGR1, OR10K1, IPCEF1, KIF3C, NDUFB3, MIP, LY6G5B, PNMA8B, HLA-DRB5, SLC4A10, APOBEC3F, CD1D, KDM6B, KRTAP5-4, CYP26C1, HCLS1, PRF1, MVP, GPR108, ONECUT3, SYCE3, TPRX1, MYL6, NCALD, SLC8B1, ALOX15B, H2BC12, HLA-DPB1, APOBEC3C, MED9, AZI2, BMP8B, ERBB3, FBXL19, GTF2F1, LRRC75A, PSMD1, HSPA8, AZIN1, CENPV, E2F2, ASGR2, KCNQ1, CHML, SYT8, GBX1, TBXA2R, RNASEK, RLF, CLEC18B, CASP10, ANO7, GIMAP6, NIF3L1, JHY, GSE1, FUT3, RHOBTB3, RGS7, LY6G6C, IGFL2, IL10RA, SULT1A2, OR6C70, RPLP1, NAPA, BORCS6, TRIP10, ARID3A, LIMS3, DTX3L, DAXX, RNFT2, GPSM3, ZDHHC11, SPATS2L, SEC22C, D2HGDH, TMEM176B, THY1, NOS1, ZNF557, SELENOI, ZKSCAN8, SERPINB7, PMAIP1, ACAP1, TTL, DNAAF4, LTB, TBATA, INS, PSMD7, EPHB2, POM121L2, BAZ2A, SBF1, PSMB9, SLC39A7, CUL5, TRIP12, PHF1, GSTCD, CENATAC, C2CD2L, H3C10, CDIPT, OAS2, EHD2, NDUFA11, ACSBG2, EXOC6, ZNF768, AP2S1, GINS2, SKIC2, CD70, MNS1, RMDN3, KDSR, ARHGAP32

Column: 41408_2025_1351_MOESM2_ESM.xlsx-STable_19-Unnamed_5
Genes (1433): MIGA1, TFDP2, ABCG4, ANKRD63, NEURL4, IFNA6, ONECUT3, TBC1D10B, MN1, RPS26, NAP1L4, KCNJ1, ZC3H6, ALS2, MAP1LC3C, MASP1, WRAP53, OR10K2, SEC62, FKRP, TMEM95, LIPN, OR6C3, ZNF541, TTC28, PTGFR, NPIPB13, SULT1A2, ZNF668, ESYT1, PAQR5, SRSF10, H2AC7, DDAH2, ZNF747, PA2G4, APOBEC3F, FUBP1, IL17REL, HSPA1A, ODF1, CNPY2, OAS2, SLC7A14, SLC25A41, RNF222, PSPN, KDELR3, ZFP1, LINGO3, BSX, SERPINB5, GPR176, JHY, PLSCR3, NT5DC4, EOMES, THAP4, SLC23A2, BCL7C, MRPL36, USP33, CAPS, AP3D1, NCOA1, SULT1A1, CHPF2, COL9A2, VPS52, GPCPD1, ING5, SAT2, PRIM1, HTR1D, FOXR1, GNG8, MKNK2, GRAMD1B, HLA-DRA, SCAF8, RTP5, KLF16, PHF1, MYNN, OR6C65, CORO1A, MTERF4, CD2BP2, SGF29, TRIM38, ZFR2, CTRB2, DICER1, RAI1, MATK, MICB, IFNA5, SEPTIN2, PFAS, NKD2, OR10G8, SGMS2, ZNF629, SERPINB4, IL1A, PHKG2, PRSS16, TLE2, FAS, CASR, DPAGT1, ITM2C, ATF6B, CUTA, TSBP1, TAP1, SPATS2L, RAD51, C11orf21, CEP72, APOBEC3D, CHCHD5, IGFL1, PRRC2A, NPIPB12, CHML, MED9, MLKL, RNLS, ELP5, HSD17B8, CUL5, BAHD1, RLF, CATSPERT, CYP2U1, CASP8, GAMT, MBD3L4, NFATC2IP, SLC16A12, LIPK, MYB, ASIC3, EXPH5, RNF41, DNAJC17, CBY1, SPATA9, LRATD2, SLC49A4, ADCY3, PBX2, KCNJ4, OR10G6, KMT2A, FBXO40, TLCD3B, ATXN2L, STRN4, HDLBP, MYL6, KIF3C, FAM162A, PTPN11, OTOF, IL36RN, WDR86, MNS1, LIMS4, TPRX2, TRPV2, RRM2B, LRRIQ4, CNN2, EHMT2, SARNP, AZIN1, CIMIP2C, BAALC, PIK3CG, IFI44L, CKAP2L, CFD, NDUFB3, LYPLA2, MBD3L5, GPR160, TRAPPC4, TYMP, IL22RA1, CACNA1I, SH2D3A, TJP3, FLACC1, CPT1B, CCDC117, MPP4, KRTAP5-3, CFAP119, KISS1R, BRD2, ACADVL, SAMD7, RASA2, SLC67A1, WDR46, GNA11, TMEM237, MPZL2, CCDC8, BCL6, FAP, OPN3, HLA-DQA1, ANAPC1, IGFL4, DHX34, HLA-DQB2, RPL3, TMPRSS4, RGPD8, GBX1, ETS1, H2BC13, ZC3H4, SLC2A4, FAM240C, CCDC9B, ZNF57, FXR2, HSD3B7, PPP1R14D, IGFL3, GLS2, GDF11, CTF1, SLC17A1, SPEM1, RFX2, PAN2, IL10RA, COL25A1, GLG1, TEX9, DTX3L, POU5F1B, CCDC9, WDR59, IL37, SLC17A2, CPLX4, PPIE, GSE1, GPS2, SLC25A36, PDGFB, PLD5, DOC2A, RPS18, COL11A2, BTN2A1, FSIP1, ARMH2, IFIT5, ITGAX, KCNJ5, TCL1A, EMID1, TMEM160, OR6C68, LMF2, PYDC1, DISP2, KRTAP5-1, RFX7, BMP8B, ZNF280D, SEC22C, LYZL4, SKIL, CD63, RASSF2, OR6C75, RABEP2, ARHGAP35, NIF3L1, NPIPB6, GLCE, KCTD13, IL36B, HLA-DPB1, CTDNEP1, ABT1, PRKAG2, LY6G5B, VIPR1, DAPK3, GLRX5, NABP2, TRAK2, STX4, BAZ2A, IL1RN, GPANK1, CDHR3, PRTG, KLHL9, APOBR, PLXNB2, TLE5, SPTA1, KMO, JARID2, CLN3, CDKN2A, HBP1, PLCB2, INSR, ATP6V1C1, RNASEH2B, MED13L, SLC16A11, CNKSR3, C6orf47, SCN4B, TLE3, AOC1, PPP3CA, SP110, APOBEC3B, STAMBPL1, SLC6A3, HFE, ELL2, MIP, SP140L, LY6G6C, SDSL, NEU4, LRRC75A, BLOC1S1, OR10K1, YBX2, DRC1, MLLT1, H4C11, DENND1C, HMBS, H2BC5, CSTA, BANK1, HINFP, DLEU7, VWA5A, LY6G6D, FZR1, USP2, EPHB2, EEF2, GTF2F1, IZUMO4, AHI1, HLA-DOA, CSNK1G2, RPUSD2, TCL1B, SLC35F2, KREMEN1, ZNF689, ZG16, HADHA, TRIP13, HSPA1L, SKIC2, POLR2A, NPFFR1, H3C4, INAFM1, CDS2, FASTK, GOLGB1, KPTN, RMDN3, DCTPP1, TMEM107, GPSM3, TNFSF9, CLEC10A, TTC36, ACAT1, OR6C76, NOS1, SERPINB2, RITA1, DNER, KLF10, TERT, PSMD1, ACER1, OR10D3, CLDN11, ZNF77, SELENOI, JSRP1, PSMD7, CSNK1E, TSPAN32, BOLA2B, NPAT, NOS3, CRELD2, GNA15, ZNF768, MCTP1, ZNF165, PPP4C, ALDOA, CXCR5, ADAT3, PRRT2, STAT2, GIMAP5, SLC6A19, SPRING1, KIFC1, MACROH2A2, PHC3, LAT, HMGA1, FOXC2, UQCR11, DNAJC14, SLC6A18, APOBEC3G, MC4R, SYCE3, ETNPPL, MVP, PHF23, ADGRE1, OR10G4, RAPGEF5, WHR1, FUT5, NHERF4, SP100, RPH3A, RXRB, ACTR3, NUPR1, OPRM1, RPL6, MBD3L3, UNC5B, ATP2A1, FBXO36, PRKD2, HBS1L, PANK1, PRR14, PARP14, RPS19BP1, BAK1, SEZ6L2, SGPL1, HSPA8, RNF26, PHLDB1, SPEM2, CAB39, IL23A, ILDR1, TRAPPC1, SLC39A3, POGLUT3, INTS6, ATP5F1D, PIAS4, KCTD18, SULT1A4, AGPAT1, FH, NT5C1A, PIP5K1C, SYT8, WDR64, DDX17, RNF7, CDIPT, IDE, MIOX, ZC3H10, MMP19, DTX1, EFR3B, TMEM88, FUCA1, ZNF287, NPIPB8, IFITM10, EXO1, ACSBG2, C6orf62, NDUFS6, ASGR2, TRPM5, STK25, TUFM, R3HDM4, RAX2, MED28, ARHGAP32, IL36A, APOM, MYOM3, RNFT2, CD70, ACTRT3, ZC3H8, ARGFX, DPP4, GIPC2, NPIPB15, CARS1, NKTR, BCL6B, MRPL23, TP53, GABARAP, CBL, IFIT2, LIPA, KCNQ1, ID3, DOHH, H2BC15, ZNF557, ZZZ3, CLEC18B, OR10T2, TMEM230, TNFSF12-TNFSF13, NPHP1, BTNL2, IP6K3, NDUFS7, KAT8, TMEM176A, ST6GALNAC5, PIGK, LSP1, KIF20B, ZSCAN31, MYCL, TIMELESS, ATCAY, DDX54, CCDC71L, MIEF1, SLC1A5, C5AR1, DOT1L, GSG1L, SLC25A35, LY6G5C, SAE1, MPRIP, CFB, BMF, SYNGR1, SAPCD1, GIPC3, CDK5, NCALD, SMARCC2, RPL26, DRC12, CD1D, CD1E, ODF4, MYL11, COPS3, LTA, GCA, CTSD, OR6P1, SMIM24, ZNRF3, CRB3, PTGES3, LCORL, TESC, NDEL1, TET2, ZNF202, ACAP1, LIPF, PDCD1, GCHFR, LY6G6F-LY6G6D, BTN3A2, RPL34, SPSB4, ADGRF3, TRIP10, UPK2, H4C3, PITHD1, TAB1, SERPINB3, TTLL8, MCAM, CYB5D1, NEK10, STEAP1B, BTN3A1, PNMA8A, NCR3, ABHD17A, GK5, ORAI3, ADAMTSL5, IFI44, ITGAD, H2BC11, SYNE3, BTAF1, FLCN, CBX7, H1-2, SLC4A10, ALOX12B, IGFL2, MAP3K20, SLC17A4, BAG6, DXO, D2HGDH, H2AX, OR6C4, TMEM219, CBARP, MPZL3, WDR5B, JOSD1, DTYMK, NCAPH2, GRM4, SLC35G6, CXXC4, GPR55, TPPP, ATG4B, NAA38, OR10S1, RANBP3, BUB1B, REXO1, ZNF646, C2, PFDN6, IL1B, TRIP12, DRC10, INS, HUS1B, CD1C, OR10G9, SLC39A8, FCRL2, FUT6, ZNF624, PGBD1, CNR2, CD81, H4C8, ARHGAP45, DTNBP1, E2F2, CFAP73, DDX39B, MAPK12, ZNF436, NT5M, DLG4, PIGL, HSPBAP1, NEDD4, ZNRF1, ZBTB22, CMC1, KCTD11, CD3D, CCDC32, NUDT3, HPCAL4, TMEM25, KDSR, TUBGCP6, AKIRIN1, CENPV, C3, CD68, DMC1, AGXT, ZDHHC11, SLX1B, IFNA8, CLK1, NAPA, FAM124A, NCAPG, ALOXE3, HMG20B, DENND6B, CAP1, GIMAP1, ZNF184, TCF3, GIMAP6, ATF4, APC2, RPL11, SBNO2, CIB4, RHEB, PMEL, ZBTB4, BCL9L, PABPC4, PPT2, BDKRB1, SLC29A3, FBXO21, ZCWPW2, NAMPT, CIRBP, BMP8A, OR6C70, CPEB3, ARCN1, FOXF1, BTN1A1, CDK15, OR8G5, ULK4, DNAAF4, FBRS, SLC39A7, CTC1, CHEK2, SBK1, SOX15, FUS, HCLS1, OAZ1, STXBP5L, DTNB, RNF40, PRSS8, FAM81B, ZNF554, PRRT1, VWA7, BCL2, SEPTIN1, SULT2A1, THY1, MACF1, MYL6B, TPRG1, CROCC2, KDM1A, KRTAP5-5, SLX1A, RPS15, OAS3, GSTCD, ADAMTS14, PAPSS1, OR4D5, HYCC2, EIF4EBP2, QPRT, ARSK, UBR5, C22orf31, SEPHS2, RTP2, FZD7, NPIPB11, CELF5, PCSK4, SELENOW, MEX3D, CTRB1, RFWD3, CD1B, HTR2B, PANX2, COX4I1, ATP6V1G2, WDR18, FOXL1, VARS1, ZBTB38, EXOC6, BRD9, PYGO1, VKORC1, KCNH2, NCOR1, TPCN1, APOBEC3H, TEKTIP1, SBF1, PLK5, SLC25A23, AK5, FUT3, ACOXL, GRP, GRHL3, EHD2, ASB10, EIF2AK4, MAPK11, PNRC2, IL36G, RANGRF, ZNF555, PXYLP1, NPTXR, MAP2K2, OR2AP1, MARCHF5, PPP6R2, SETD1A, ZKSCAN8, MEIS3, KRABD2, KCNH7, CARMIL1, EIF3CL, SELENOO, KPNA1, LSM7, C19orf25, SLC12A7, ELOA, ABCF2, NEU1, SMIM29, PNMA8B, CDKN2B, ZNF391, TNFSF12, SPNS1, PPT1, KRTAP5-2, CLIC1, IL27, PHLDA2, H1-4, CH25H, HIF3A, OR6T1, GALNTL5, CACTIN, IFNE, ATM, KIF1A, DMRTA1, PEMT, TMUB1, CYP26C1, AIFM2, CD19, ANKRD52, KCNAB3, ATP1B3, H2AC11, PMAIP1, SCGN, SF3A2, IFIT3, ALDH8A1, HDAC10, CHKB, ZNF688, MIX23, PCSK1, GRK7, STRADB, APOBEC3C, UBE4A, PRNP, SLC16A13, ANKRD22, AZI2, HMGN4, BICRA, DNAL4, OSBPL5, CLMP, SRP14, HECTD4, MCCD1, PAX8, TBX6, MAZ, RGL2, LRRC20, PRKCI, BTN2A2, TAOK2, POM121L2, OR6C2, SPATA3, SLC39A5, KIF22, XPO6, CLPP, FCRL3, SPRYD4, KIF11, SERPINE3, C1QTNF5, YPEL3, NCLN, IRX4, MTHFSD, CD1A, MOB3A, IFIT1B, GLRX, RPS10-NUDT3, VPS11, CD5L, AGAP3, IL38, OR10R2, SLC8B1, ZNF556, SHANK3, MALL, PASK, CYP26A1, ZNF322, ALKBH7, CCDC144A, LST1, PPP5C, HRK, C16orf54, ABCA7, IGF2, PCBD1, SERPINB13, TMEM259, ZNF785, ZSCAN16, FOXQ1, NDUFS5, ARHGEF38, PGLYRP1, REEP6, GDPD3, ANO7, LIPJ, KDM6B, PLEKHJ1, TBXA2R, ZNG1B, ZMPSTE24, C4B, NFKBIL1, CRYGN, CDH23, NACA, ZBED4, SP4, CHST14, ZDHHC11B, TRIM72, HYOU1, ACTA2, SP3, TNNT3, RHOBTB3, NLGN2, POLR1B, TYSND1, PWWP3A, TUBB4A, AIF1, OR6Y1, NOVA2, LACTBL1, SUN2, PRF1, IFNA13, NUB1, GINS2, ATG2B, ABHD16A, FCRL5, ARID3A, TNNI2, HSD17B6, SUOX, LEF1, PSD4, DAXX, CLMB, FBXL19, SPINT1, AP2S1, ENTHD1, PPIL3, OR6C1, APOF, RDH5, IFIH1, NEXN, ASAP3, TLE6, KRTAP5-6, NLRX1, ZCCHC2, TNFRSF13B, IFNA1, SCAMP4, FBXW8, GIMAP2, OR2B6, NELFE, SKIC3, PRSS36, TEX46, MFRP, ASXL2, IRF4, HADH, INTS12, PHGR1, APBA3, EFNA2, IVD, SS18L2, ATP5F1B, CFLAR, FA2H, BCL2L11, SLC15A2, HADHB, SDS, MFSD12, CENPO, NPAS1, FLI1, CDKN1C, CLMN, SLN, FZD6, QDPR, SLC35F5, ORMDL2, S1PR4, CS, BOK, NOP53, PIERCE2, ZNF764, ATP8B3, HSCB, INS-IGF2, CNTROB, TTL, ATG9B, RAB10, VPS4B, TP53AIP1, TRIT1, RAB39A, STX1B, C4A, ERBB3, LSM2, SLC16A14, EFNB3, DNAJC27, TMCO2, TMEM225, KIRREL1, ITGAL, ACOT13, LRRC34, TSSC4, AGER, H1-6, ASGR1, PPP1R7, LUZP1, LAP3, DNAH2, CCPG1, IFNA2, DUSP22, HLA-DRB5, TBATA, CDCA7, KIAA0319, BZW1, SERPINB12, H2AC13, EIF3C, MGAT3, TMT1B, CD3E, MAPK3, UBB, BOLA2, DNAJB4, HLA-DRB1, CDK2, LEMD2, RNF5, RIPOR2, CLDN7, UBASH3B, SLC8A2, SLC20A1, DPP10, SYNGAP1, LY6G6F, RASAL1, TMEM176B, SHBG, BACC1, C15orf62, GNG7, RTP1, C2orf72, DNAH11, ITPR3, OR10Z1, PLD6, SNED1, LHX5, B3GALT4, TH, TMEM256, FAM184B, C5AR2, KNSTRN, NODAL, OXCT2, OR2B2, ABCB8, TNXB, ASCL2, PPA2, CRX, ALG12, TCEA3, ATP1B2, ORC2, DDX6, HLA-DMA, H1-3, HNRNPR, RAB5B, EGFL8, NPIPB7, ATP5MG, RPS25, C14orf132, GPX4, THBS1, IPCEF1, CCBE1, CIMAP1B, H2BC1, SENP3, THOP1, ZNF48, LDHD, TDP2, UQCC2, ZSCAN9, SULT1A3, ZFYVE19, PARP9, HMGCL, FGF11, NMRK2, ITGA7, IFNLR1, C11orf65, SLC4A7, XBP1, NOTCH4, POLR2E, KIF23, SLC4A2, SMAP2, SGTA, STPG1, RBMS2, IKZF4, IRF8, KNL1, RAPGEF4, AURKB, PTRHD1, EIF5A, BORCS6, CSNK2B, CALM3, DGKA, MECOM, GAL3ST2, DUSP8, BCKDK, CLPTM1L, ZBTB12, GIMAP4, PALD1, KLHDC7B, PROKR2, FIMP1, OR10P1, NFKB1, OAS1, MYOF, GRAP2, ASPHD1, GIMAP7, MED16, CENATAC, MOV10L1, H3C12, ARHGEF15, TAPBP, TMEM102, CD3G, SRCAP, TNFSF14, PCNA, BUB1, MTAP, COQ10A, BCAR1, H2AC1, RHBDL2, MLN, PYM1, RGPD6, SLC37A4, GALE, MPIG6B, HHEX, NKAPL, OR6X1, COG5, MAB21L4, BBC3, MYC, LRRC31, GUCY2D, PER1, SMARCD3, INO80E, CBX6, PARP15, CASP10, MSH5, PRSS53, BTN3A3, KHSRP, NPIPB9, ALOX12, TAP2, OSTC, CHD3, RPLP1, DDX10, DCAF16, PRND, BARX2, PEAK3, HLA-DPA1, RTP4, FARP2, PTGIR, POLQ, TRABD, SYPL1, MBD3, LTB, STK11, RGS7, LIPM, CCDC61, CCK, CLRN2, SP140, PLBD2, MLC1, PRKAR2B, ZBTB9, LPP, ACR, PITPNB, HLA-DQA2, PSMB8, BDKRB2, TRAK1, TNF, H2BC12, HIRIP3, TOMM22, SLC17A3, H2BC4, PIM3, MRPL54, ADM2, SCN2B, BTBD2, LPCAT1, RFESD, CYP21A2, PYCARD, MFSD2A, SERPINB7, FOXD4L1, HLA-DMB, C2CD2L, OR8D4, MIDN, DIRAS1, HES7, PHLPP1, GTPBP1, IFIT1, CHRNB1, DACT3, TPRX1, FKBPL, TNFRSF11A, VAMP2, CDCA7L, GMNN, ZKSCAN4, VMAC, GAREM2, MPDU1, COL13A1, HLA-DQB1, GRIN3B, CRTAM, IFT46, KRTAP5-4, RABL2A, H1-5, BRD1, PPA1, ARSA, MERTK, NFIC, SPN, ALOX15B, SLC44A4, RAX, TREH, FCRL4, AMH, RASD1, CTNNB1, H1-1, TNFSF13, LMAN1, VAV1, RING1, SGO2, TNK1, APOBEC3A, GCG, ZBTB47, FAM227A, CFDP1, JAML, HLA-DOB, SCN3B, FCRL1, RABL2B, DVL2, HEYL, PSMB9, MBD3L2, GPR108, DNMT3A, RPL41, EAF2, H2AC6, TIAM2, SAR1A, POMC, GPR150, RPL39L, OLA1, MAPK8IP2, SH2B1, IQCB1, OR6M1, RNASEK, HSPA1B, EIF4A1, CD86, ELANE, ITGAM, IFNA14, DAZAP1, EXOC2, AOX1, OR10G7, ZNF771, SST, NDUFA11, EMC8, ZBTB7A
